Gene lists read by software from the paper's tables and supplementary files (Rummagene). Names were converted to human gene symbols, whatever the organism studied; row order is not kept.

Genes (7): REG3A, CXCL9, CXCL10, PRKCH, GSTT1, CXCL11, GAPDH
Column: antibodies-13-00044.nxml-Table_3-Rejectors; antibodies-13-00044.nxml-Table_3-Controls

Genes (8): PECR, IFNG, SNRPB2, VCL, TUBB, ENO1, PRKCZ, LGALS8
Column: antibodies-13-00044.nxml-Table_4-Rejectors; antibodies-13-00044.nxml-Table_4-Controls

Paper: PMC11201104
